Paper: PMC2868595
Source: Rummagene, which extracts columns of genes from supplementary tables. Genes are given as human symbols even where the study used another organism, and not in the table's order.

Column: v1.xml-Appendix-Gene_Abbreviation
Genes (46): PRNP, NEDD9, CCDC134, APP, NXPH1, GRIN2B, QPCT, HNRNPCL1, MAD2L2, CLU, EPC2, ABCG2, EFNA5, SREBF2, PRUNE2, SLC6A13, CSMD1, SLC35F2, CR1, ACE, CAND1, IL1B, MAGI2, ARSB, DAPK1, TNK1, GRB2, SORL1, CDH8, PICALM, CHRNA7, SORCS1, TP63, CSMD2, NFATC4, TP53TG3, CADPS2, EPHA4, BACE1, CHRFAM7A, TOMM40, MAPT, APOE, GAPDHS, MYH13, PCK1
